Paper: PMC9646661
Source: Rummagene, which extracts columns of genes from supplementary tables. Genes are given as human symbols even where the study used another organism, and not in the table's order.

Column: medi-101-e31055.nxml--Gene
Caption: genes and 4389 human OS-associated genes gained were used to make Veen plots (Fig. **2**)  Characteristics of the top 20 hub geneAKT1JUNMAPK3RELAINSPIK3CATNFESR1IL6PRKACAGAPDHRXRACASP3IL1BNCOA1CREB1PPARASP1PTENPPARG
Genes (20): AKT1, CASP3, CREB1, ESR1, GAPDH, IL1B, IL6, INS, JUN, MAPK3, NCOA1, PIK3CA, PPARA, PPARG, PRKACA, PTEN, RELA, RXRA, SP1, TNF
